Source: Rummagene, which extracts columns of genes from supplementary tables. Genes are given as human symbols even where the study used another organism, and not in the table's order.

Genes (5): ASB4, HERC5, HMBS, PSMB8, RNF182
Column: mmc1.xlsx-Supplementary_Table_S2-Unnamed_21

Paper: PMC12616017
